Paper: PMC10094867
Gene lists read by software from the paper's tables and supplementary files (Rummagene). Names were converted to human gene symbols, whatever the organism studied; row order is not kept.

Column: ijms-24-06712.nxml--Members
Caption: mu (M), omega (O), pi (P), sigma (S), theta (T), and zeta (Z) category (**Table 2**)  The classification of GSTs in humanGSTA1-GSTA4GSTK1GSTM1-GSTM5GSTO1GSTP1GSTS1GSTT1, GSTT2GSTZ1
Genes (5): GSTK1 GSTO1 GSTP1 GSTZ1 HPGDS
